Gene lists read by software from the paper's tables and supplementary files (Rummagene). Names were converted to human gene symbols, whatever the organism studied; row order is not kept.

Genes (20): ADGRF1 APP BCL6 CEP19 DAPK1 EIF5 FOS ING3 JUN NRROS PBDC1 PPP1R2 PRKD3 RAP1A SAMD5 SAMD9 TGFB2 VIM WNT5A ZNF175
Column: 41420_2021_Article_657.nxml--Gene_symbol
Caption: clustering analysis demonstrated that LHPP overexpression led to a significant gene expression profile with **1**  A part of differentially expressed genes is shownPBDC1EIF5JUNFOSWNT5AING3APPSAMD5DAPK1SAMD9RAP1AADGRF1CEP19PPP1R2ZNF175TGFB2NRROSBCL6VIMPRKD3

Paper: PMC8490460
